Paper: PMC7417788 (part 5 of 7)
Source: Rummagene, which extracts columns of genes from supplementary tables. Genes are given as human symbols even where the study used another organism, and not in the table's order.

Column: 13238_2020_762_MOESM2_ESM.xls-Supplementary_Table_9D-Unnamed_1
Caption: Supplementary material 2 (XLS 3266 kb)
Genes (7): HBB, MYLIP, OAZ1, NBPF10, LAPTM5, HLA-DQA2, NIBAN3

Column: 13238_2020_762_MOESM2_ESM.xls-Supplementary_Table_10A-Unnamed_1
Caption: Supplementary material 2 (XLS 3266 kb)
Genes (898): ADD3, G3BP1, ATRX, TMEM50A, CELF2, GRN, ZNRD2, TTC3, CLEC7A, TAPBP, KTN1, TSC22D3, RNMT, MDM4, TMEM243, UBE2J2, CD36, MRPL54, RAD23B, RNF166, ATP6V1G1, SMCHD1, RASGRP2, MARCKS, RBM3, ECHDC1, IL13RA1, DICER1, GDI2, NDUFS8, IL1B, DUSP2, NME2, EIF2S1, SH3BGRL, CERT1, SHOC2, PLAAT3, SDCBP, PTP4A2, GSPT1, ARRB2, OGFRL1, CHMP5, CASP4, DDX17, ARHGEF1, YBEY, HLA-G, GSN, CD83, TNFAIP6, HNRNPK, LEPROT, MAN2B1, DYNLL1, MAT2B, LYL1, TMOD3, TLR7, RABAC1, CEP350, NAP1L1, HMGA1, TCIRG1, PNRC1, RAP2B, NAAA, DDT, C11orf98, COMT, AGGF1, HDAC2, RNASE6, FGR, ARID1B, ARAP1, FMNL1, TERF2IP, DNAJB14, MYL6, SCAND1, BAG6, AASDHPPT, CCDC85B, ATP6V1A, ACTR3, FN1, GABARAPL2, C19orf38, ARMC10, ID1, ABHD5, DAPP1, ZNG1B, CANX, LRP1, LTN1, RSRP1, NR4A2, CCL4L2, SARAF, PPP4R3A, WARS1, GLUD1, MRPS24, LAMTOR1, MRPL11, ZNHIT1, KPNA4, TSPO, SBNO2, CTSC, DPP7, CUL5, NRBF2, AURKAIP1, VMP1, SPCS1, EIF4A2, DDX39A, NPM1, PRRC2A, NINJ1, PCF11, OCIAD1, ESD, TOM1, ARHGAP9, CD48, CSTB, RSL1D1, SKP1, THOC2, RAB18, AHR, DNAJC15, EI24, CCL3, PSME2, ATF3, SNX10, PRELID1, RIMOC1, NBPF19, PAXX, PTGER4, CDV3, CD151, DCPH1, BICD2, ATP5MJ, LY96, LUC7L3, HNRNPH1, PFKFB3, TAF7, NXF1, ADAM15, RAP1A, LAPTM4A, SIVA1, ASGR2, ADISSP, ARRDC1, XPO1, LGALS1, PPP6C, ZNF385A, UBL3, AGAP3, TNKS2, PCBP2, CDC37, NDUFA7, IL1R2, HK3, RSL24D1, RBKS, PHLDA2, MBNL1, DYSF, EIF3M, POLR2A, CHMP1B, THBS1, FLII, VAMP5, USP33, HBA2, RNF146, HSP90AB1, TASL, DUSP23, STX10, CIAO2B, PGLS, OASL, SPTSSA, OTUB1, SS18L2, F13A1, FES, SLC2A3, RAP1B, BCL2A1, ABRACL, CAPN1, ZC3H12A, RBM8A, PRMT2IP, LILRA5, ISG15, SEC63, ZNF644, GUK1, HBA1, UBXN11, H2BC12, ANXA5, CSF3R, CAPG, CRISPLD2, PNPLA2, UQCRC1, ACAP2, PSTPIP1, SIGLEC14, TP53I3, ANKRD13D, LILRB1, UBE2E3, MGST2, ATM, S100A10, LYN, HVCN1, TMEM35B, CDK5RAP3, SERPING1, SGK1, CPVL, DNAJC4, PYCARD, GSTK1, CTSD, ATP6AP2, BNIP3L, PTGS2, TNFAIP8, MYDGF, NLRP1, PDIA6, USP10, ZBTB10, SCOC, ZNF217, ADAM10, MIIP, DDIT3, PLCB2, PKN1, RESF1, LSM5, NAPRT, OSBPL11, MSL3, MKNK2, AP3B1, KMT5B, TMEM123, ECE1, RAB20, TM9SF2, DEMA1, GRK2, UFL1, MFSD1, TAGLN2, GPN3, EIF4B, TMEM9B, CLEC4A, UBA7, ARL6IP5, ETV7, MMADHC, AKIRIN2, CAT, CDC42, MOSPD2, RBM39, TMEM71, IER2, LSM8, MRPL36, CRTC2, ERH, EIF3E, CD86, SCAF11, ARFIP1, LGALS9, VDAC1, RTN3, JUNB, PAIP2, TUBA1A, SNRPB2, ABCE1, ARL4A, CIAO2A, HDAC9, PSMB10, CYCS, TOB1, KXD1, JMJD1C, WBP2, NIBAN2, EFR3A, SFPQ, PROK2, OLA1, MT2A, IFI16, IFNGR1, RHOB, HCFC1R1, EDEM3, GMFG, UCP2, C12orf57, KCNAB2, NFKB2, RBL2, PSMC1, STX11, SMS, C9orf72, TRABD, KCTD12, UBE2E1, SCP2, COX7A2L, SEPTIN7, SHISA5, PNPLA8, KRT10, IFITM3, LAP3, IQSEC2, RNASEH2C, RIN3, MARCHF1, TMED2, ACTR2, CCL4, SIGIRR, ITPK1, SRP9, NFKBID, VASH1, CPNE3, KLF2, COX5B, CD14, IMPDH1, TTC14, SKAP2, CAPZA1, CLEC4E, CDK2AP1, CYSLTR1, STAB1, PTGES3, PHC2, KHDRBS1, NUDT14, FAM110A, AP1G2, CX3CR1, SENP6, DHX36, MXD1, CIMAP1B, TNF, HNRNPA3, ACER3, SYPL1, PSMB8, SLBP, HBEGF, SNRPB, LRRK2, PSMG4, FCER2, CPED1, BCLAF1, ZFAND6, ZNF207, GBP2, BIN2, LITAF, UBE3A, DEFA3, REEP4, PPP3R1, SERPINA1, ICAM1, TUFM, RAB32, ASH1L, SETX, CLNS1A, LSM14A, AMPD2, AP3S1, PRKDC, RHOT1, TYK2, NFKBIZ, HSH2D, FLNA, C11orf58, UBE2J1, HNRNPF, GBP1, G6PD, PDCD5, HSP90AA1, AGTRAP, SMDT1, SDHB, RIN1, NLRC5, SNRPE, EIF4E, RTRAF, COPE, MYADM, VBP1, RCBTB2, MOB1B, CDKN2D, TWF2, CCDC12, ANPEP, UBXN1, COPZ1, NIPSNAP3A, MYO1F, RGS10, RAB11A, MACROH2A1, LAMTOR4, CD68, LILRB2, OSTF1, YBX3, DRAP1, BIRC6, SHKBP1, A1BG, UVRAG, TIMP1, USO1, PSMA4, PGAP6, TNRC6B, CHCHD5, AMD1, FOS, VAPA, NCBP2AS2, RNF213, RAB1A, PLXNB2, STAG2, CHD9, VPS13C, ARF4, POLR2L, MEPCE, P2RY13, CRIP1, CPEB4, SUMO1, ZBP1, MAP3K2, NBPF10, GPR65, ID2, SMAD2, CD300E, TMEM165, PKM, TXNL1, ZEB2, DDX6, BTF3L4, MAP3K7CL, GSDMD, SRSF9, RANBP1, VSIR, CXCL3, SSR1, ITGB1, TMEM230, CXCL8, PLP2, TPST2, ZFP36, TMEM154, SERINC2, RHBDF2, EHD1, PAPOLA, STAT6, CSNK2B, UBLCP1, TMEM167A, ANAPC13, UBALD2, UBE2L6, PSMB6, EIF1AX, CITED2, CALM3, BTBD2, WAS, PPP1CC, MMP17, TAX1BP1, RHEB, CALM2, EMB, CMTM6, BTG1, HNRNPA2B1, SPCS3, PTCH2, PILRA, SELENOW, TRIAP1, SET, COMMD8, HNRNPU, RNASEK, GNPTG, GLIPR1, ALDH1A1, TMEM59, CHPT1, RAB24, RHOG, SNX3, CFP, SNX6, EVI2A, H2AJ, SLC40A1, AGPAT2, DUSP6, SOCS3, WASHC2C, NKTR, RNPEPL1, MEF2C, GAPT, SLC3A2, C16orf54, CAPNS1, LGALS2, APPL1, SRSF2, SOS2, TLR1, CDKN1A, IFITM2, SQOR, YWHAZ, PRKCD, DCK, THEMIS2, TMX1, TMEM170A, ANKRD44, OLFM1, IL7R, ELF1, ATP5F1D, ITPRIP, MT1M, RTN4, EIF3A, SMARCA5, UFM1, SLC43A2, ME2, JAK2, AP1B1, UBA1, PPP2CA, SELENOF, ACCS, PLXDC2, PCBP1, FXYD5, WASHC4, TMED10, RBM4, PSMA7, HSP90B1, DDIT4, PEPD, WDFY2, FNTA, TMCO1, GPBP1, KLF6, FOSB, PRPF38B, SNRNP200, SPSB3, TMF1, SCPEP1, SOD2, NDUFA1, BKGD, SEC61G, SAT2, TMEM176A, MRPL41, CTSH, IL10RA, NLRP3, SNRPD2, GADD45B, CLIC1, HSPD1, PSMC6, GNB2, EIF2A, NUCB1, ANAPC11, DENND1C, TNFRSF14, TLE4, TMEM69, POR, HLA-F, SULT1A2, PPP1R2, VMA21, NFKBIA, XRCC5, TUBA4A, EIF1B, PLAUR, HMGB1, RETN, ANKRD28, OSBPL8, CXCL2, NELFE, LAIR2, MICAL1, FURIN, CNOT6L, UPP1, LYSMD2, PPIP5K2, CD302, TOMM20, MTLN, ITGB2, ZNF581, AQP9, PPDPF, SLC46A2, TCN2, RHOT2, TMEM219, NR4A1, HELZ2, PIM3, TXNIP, PCMTD1, SELENOH, MYO1G, MT1G, ATF5, PTBP3, DDX3Y, KRCC1, GAA, ABR, NFE2, HLA-DQB1, RCC1, SIRPB1, HSD17B11, FAM174C, R3HDM2, PBRM1, COPB1, SMNDC1, CD180, AFTPH, G0S2, LMNA, PEX39, STX7, CYB5R3, SMIM10L1, MYO9B, FPR1, IPO7, TRIP11, POLR2E, UTS2, JOSD2, PMAIP1, ZNF770, MRPS12, HLA-DQA2, PLEKHO1, PDCD10, NBPF14, CYBB, AP1S2, LAMTOR3, NAA10, FLOT1, CSDE1, CNIH1, LILRA2, PLEKHO2, ARPC5, EEF1G, BBLN, CARD19, DNPH1, FAM3B, GOLPH3, IRF7, OAS1, IER3, YIPF4, COX8A, EVI2B, DAZAP2, MVP, FLT3, COMMD4, AUP1, CMPK1, C1D, CCPG1, CCL3L1, METTL9, SCYL2, ARF6, HIGD2A, MGAT1, HSPA6, LYPLA1, MT1E, HCK, LSM7, SLC75A1, YBX1, RABGAP1L, HACD4, ARL2BP, KLF4, MT1F, MOB1A, ADRB2, MAP3K8, NCF4, SUMO2, VPS35, USP8, SAMD9, SRSF8, MDH2, IRF1, HMGN2, ADRM1, PLCB1, GGACT, OSM, NUCLEOLIN, PHF20L1, HBB, CEBPZOS, ARL5A, PTPRC, CD46, MNDA, NDUFB9, RAB29, CD164, MX1, ADAMTS2, MT1X, YWHAH, LYST, NIPBL, SLC11A1, C3AR1, SYNCRIP, GTF2A2, CD53, PLEC, ASAH1, WASHC1, ASGR1, PSMB9, PLAA, PPP1R15A, TAP1, BCL3, RNPC3, RGS18, DNAJA2, DPYD, BZW1, MEAF6, MED30, STK4, SMIM14, EGR1, TBCB, GPX4, SNAP23, TNFAIP3, ALDH2, HMGN1, AP2S1, DNAAF1, UTY, PNPLA6, CLEC12A, HLA-DQB2, RBCK1, RNH1, APRT, LSM6, SRA1, PLAAT4, STAT1, PDE4B, MIS18BP1, SRRM1, MORF4L1, NR1H2, COX6A1, XRN2, ALKBH7, FERMT3, SHTN1, EIF3K, C19orf53, SCNM1, LRRN3, GNAI2, PQBP1, MGST1, PRDX3, MAN2A2, IL6ST, LY6E, TBXAS1, MRPL21, RNF125, PIP4P2, SRSF11, ARPC1B, RBBP4, EIF4H, EIF2S3, ADM, N4BP2L2, ZNF524, CAPZA2, UBE2N, TRAM1, ATP5PD, GNAI3, OSTC, PER1, GRINA, FBXW5, H2AZ1

Column: 13238_2020_762_MOESM2_ESM.xls-Supplementary_Table_10B-Unnamed_1
Caption: Supplementary material 2 (XLS 3266 kb)
Genes (371): POP7, ACTA2, ATM, TLE4, COPE, FBXL20, RGS10, BIRC6, PSMB9, LGALS3, ZC2HC1A, GBP5, HDAC9, COX5B, ATRX, TNFRSF14, NKTR, CXCR4, CLCF1, PSMB6, BBLN, EML4, SLC67A1, ATP6AP2, DPYD, SNX3, DUSP6, MGAT1, PFKFB3, RBKS, FCER2, RWDD1, CD180, OSTF1, STK4, TSPO, TMEM219, LYST, LY6E, SNAP23, NBPF10, IFI16, NINJ1, IFITM3, EFR3A, RTN4, ZNF638, CPVL, MRPL54, DUSP2, HYCC1, IER2, CXCL3, COA6, UTY, IRS2, NAA10, ARFGEF1, TLR1, CELF1, MT2A, RESF1, CREBZF, CCPG1, NRBF2, UBXN1, FAM174C, HNRNPH1, TAGLN, STAT1, SMPDL3A, DEMA1, EIF2S1, PCBP2, EIF2S3, EIF3A, TMOD3, UVRAG, IRF7, HLA-G, GPX4, DDIT3, CRIP1, DUSP1, SNX14, TMEM165, WNK1, APP, FNBP4, NT5DC4, HBA2, PLAAT4, GBP2, EPC1, DDX17, AKAP10, WSB1, DICER1, HMGB1, G0S2, PRPF38B, CIMAP1B, FCGR3B, P2RY13, IL10RA, SWAP70, SNX10, CALHM6, ANKRD44, CHD9, TNNI2, CDKN1A, LAPTM4A, WARS1, DDIT4, CEPT1, KCNN4, GRINA, S100A10, SOD1, FGD2, PRMT2IP, RABAC1, PSME2, PTCH2, DDX6, FLNA, SMARCC1, KMT2E, CAST, NBPF26, STAG2, TNKS2, SMCHD1, RAD21, SCAF11, MIS18BP1, LUC7L3, NPTN, COX5A, SRRM2, TAGLN2, SERINC2, EEF1G, FCGRT, MTSS1, ZFAND5, CHD2, SET, RSRP1, VAMP5, PDCD5, APOBEC3A, SIDT2, GCC2, SEPTIN7, CXCL8, LAP3, BICD2, CXCL2, MAP4K4, GPBP1, ACTR2, XRN2, FHL3, CCL4L2, NR4A1, C11orf98, GAPT, RAP2B, UQCRC1, ARHGAP30, TNRC6B, TRAM1, LPGAT1, NR3C1, MTHFS, CLIP1, MNDA, ADISSP, ITGB1, IFITM2, RNPEP, ELF1, IFITM1, MAT2A, KLF2, NIN, KXD1, CNOT6L, PNRC1, CCNL1, CD68, MX1, TNFAIP3, BRD10, UBE2J1, MEF2C, LUC7L2, SERPINB9, PDCD6IP, ZNF644, NSF, VPS35, LAIR2, APPL1, HBB, CASP4, WDFY2, ID2, HSPH1, SERPING1, NME2, ZFP36, DBI, CAPZA2, ATP10D, CEBPD, PARK7, ITGA4, PECAM1, EIF4EBP1, SVIL, ATP5PD, PSME1, EGR1, LILRB1, SRSF11, SH3RF1, PAK2, WDR83OS, LILRA2, UBE2L6, SLC25A5, BATF3, WASHC4, CD40, KHDRBS1, ATP5F1D, RAB29, WAS, SBF2, CYSTM1, HIGD2A, ZRANB2, HNRNPU, AP2S1, LPCAT2, PSMB8, JMJD1C, LARS1, PER1, SHISA5, CD164, NBPF14, HAX1, COX8A, MON2, PPM1L, CFP, RNASEK, SSH2, PTGES3, TIMP1, PTGES, HLA-DQA2, ARHGAP15, ACAP2, TNF, GLUD1, PCBP1, KPNA4, UTRN, ARGLU1, UFM1, IFNGR1, LYN, ARL6IP5, TBCB, N4BP2L2, ETS2, CSNK2B, PTP4A2, BZW1, CAPZA1, KDM5A, UBE3A, HSF1, UQCR10, PNISR, PROK2, TMEM176B, NBPF19, NOP10, SNRPD2, AQP9, COXFA4, NDUFB4, JUN, MALSU1, ARF6, PLPPR4, U2SURP, ATP2B1, KLHL18, RBM39, SPEN, SMDT1, GOLPH3, COX6A1, PIK3C3, ANAPC11, KMT5B, DCPH1, CCL4, LAGE3, USP33, ITSN2, SFPQ, MAP3K8, ROCK1, RGS18, MAP2K2, MDM4, IL1B, NDUFA12, FCN1, HCFC1R1, PRRC2C, PIM3, NBEAL1, SETX, TAX1BP1, CBL, RETN, ACTR3, CELF2, NSD1, TMF1, CCL3L1, PKM, CSF1R, CEP350, HLA-DQB2, ARRB2, IER3, HNRNPA2B1, CRIP3, SRRM1, PCGF5, YBEY, AFF4, CLEC12A, PLD4, TMEM131L, HBA1, NFKBIA, SNX18, HHEX, ADRB2, CENPX, DBNDD2, TTC14, BCL2A1, ABHD3, HSPA1A, SIGLEC14, CCL3, PBRM1, FNTA, NCF1

Column: 13238_2020_762_MOESM2_ESM.xls-Supplementary_Table_10C-Unnamed_1
Caption: Supplementary material 2 (XLS 3266 kb)
Genes (97): KLF4, TAGLN2, NFKBIZ, HMGN2, WAS, MT1X, IL10RA, IFITM3, VPS35, CCL3, CIMAP1B, RAP2B, BCL2A1, DUSP6, SRRM1, ARPC5, SNX3, CXCL2, CD180, EIF3E, UPP1, CD53, PDE4B, CCL4, PCBP1, CANX, IL1B, DDIT4, FN1, FOS, TNF, VSIG4, CHMP5, TAF7, FOSB, RETN, HLA-DQB2, GPBP1, NBPF10, HLA-DQA2, IER2, PFKFB3, UBE2J1, SEPTIN7, ARF6, NFKBIA, IFITM2, PLEKHO2, WASHC1, CCL4L2, HMGN1, YBX3, CAPZA2, TTC3, MT1E, CYCS, PLAAT3, CYBB, ID2, XRN2, NAP1L1, FLNA, CDKN1A, SIGLEC14, LILRA5, DUSP2, CLEC12A, SOD2, PNRC1, MNDA, ANPEP, TNFAIP3, TAGLN, MT1F, HMGB1, ATP5PD, ITGB2, DYNLL1, ACTR3, IER3, CCL3L1, G0S2, HBB, OLFM1, SFPQ, MT1G, PCBP2, HIGD2A, VBP1, MT2A, EVI2A, NUCKS1, CXCL8, N4BP2L2, VAMP5, CD36, POLR2L

Column: 13238_2020_762_MOESM2_ESM.xls-Supplementary_Table_11A-Unnamed_1
Caption: Supplementary material 2 (XLS 3266 kb)
Genes (147): PTGES3, CLEC12A, PPIP5K2, RGS18, AP3B1, ADSS2, STMP1, DOCK8, MTDH, PPIB, TRAPPC1, MNDA, COX8A, ZCCHC8, VHL, AP3S1, FNBP4, CMTM3, TMEM258, PLEKHO1, CIRBP, TOP2B, GYPC, SEC14L1, PSMC6, MEF2C, DAPP1, NDUFS7, GNA13, NDUFB10, HNRNPR, CCNDBP1, FOS, ZFAND6, KCTD12, WARS1, FUS, PPP1R21, CLEC2B, KANSL1, NMI, PSME1, PSME2, EPM2AIP1, ZBTB44, HLA-DQA2, NREP, NIBAN1, CRTAP, PLXDC2, FLAD1, PDP1, GNG5, C22orf39, SELL, TIMM17B, TNRC6B, UBE2L6, JAK2, DUSP1, CAMK2D, RABGAP1L, PLD4, PSMA7, ANXA1, TRIM44, ASH1L, EIF3A, TAMM41, LENG8, EIF4G2, NDUFV2, EXOSC10, NFKBIA, ZYX, FRYL, CPNE1, HSD17B11, VPS28, LYN, CCSER1, LAMTOR1, ICAM2, RSF1, EIF3H, SELENOH, ARL6IP1, APRT, CTNNB1, SYNCRIP, SIVA1, CHMP1B, KATNBL1, SRRM1, PSMB9, TRIO, SOD1, KMT2C, FYRD1, VPS4B, UFL1, WASHC1, USP47, SRSF11, APEX1, GCC2, TMEM219, LPGAT1, ZNF641, FAAP20, NDUFS8, RSRP1, COX6A1, CD48, LRRC58, RAP1B, PRDX1, TMEM50A, AGPS, NDUFA5, NOTCH2, PAXX, IL6R, APLP2, CBL, NBPF14, SIGIRR, SSR4, GTF2I, PIAS1, KDM5A, RICTOR, BBLN, SAP18, FKBP2, CSTB, SLC25A1, JKAMP, RBM23, TXNIP, HMGA1, TGFBI, TAP1, LSM5, DDX3X, SPEN, WAS

Column: 13238_2020_762_MOESM2_ESM.xls-Supplementary_Table_11B-Unnamed_1
Caption: Supplementary material 2 (XLS 3266 kb)
Genes (128): KMT2C, GSTK1, FOS, ZYX, KLF6, DBI, BST2, PPDPF, ANAPC11, BBLN, NKTR, IL6R, BPTF, CDKN1A, RAB32, LY6E, ZNF217, VPS35, LSM7, IFITM2, COMT, PTPRC, DDX17, RETN, GPX4, LUC7L2, COX5A, ARRB2, MARCHF1, EIF3G, AHR, ITGA4, LPGAT1, ROCK1, PARK7, RGS18, RSRP1, GUK1, PSMB6, KMT2A, CYBB, SCAF11, SRSF11, RNH1, NDUFS8, ID2, NBPF14, IFITM3, JMJD1C, CLEC4A, COXFA4, SMDT1, CELF1, TNKS2, DNAJC15, BTG1, TXNIP, PCBP2, ACTR2, PTP4A2, ACAP2, LYN, MT2A, NFKBIA, NDUFB9, ZFP36, EIF3A, UVRAG, SMARCC1, PLAC8, LYST, NBPF10, OGT, RAB11FIP1, C19orf53, ITSN2, NR3C1, REV3L, HNRNPU, CD180, SENP6, P2RY13, CAPZA1, RBM39, PRRC2C, WSB1, PSME2, MYLIP, CCNL1, MEF2C, N4BP2L2, RNASEK, PSMA7, ITGB1, SEPTIN7, LGALS3, MBNL1, BICD2, NDUFA12, TPP1, SMCHD1, COX6A1, LUC7L3, ANKRD44, PCBP1, TGFBR2, KHDRBS1, PNRC1, CHD9, CD164, SELENOH, APRT, PLEK, ARF6, CMPK1, CLEC12A, NAP1L1, HLA-DQA2, COX5B, LMO4, SYNGR2, CEP350, CDC37, NSF, WAS, CSTB, PPA1, KCTD12

Column: 13238_2020_762_MOESM2_ESM.xls-Supplementary_Table_11C-Unnamed_1
Caption: Supplementary material 2 (XLS 3266 kb)
Genes (132): NDUFB9, ATP5MF, SEC11C, CCT3, HNRNPU, MLEC, HLA-DPA1, COX5B, SERF2, CCDC186, SELENOH, CLIC1, NBPF14, COX6A1, NME2, LIME1, GMFG, TAGLN2, SLC25A6, SRSF11, GDI2, CST3, SSR4, TPM2, AHNAK, PSMA7, NOL7, BTAF1, AP2M1, PTCRA, ATP6V0C, CDK2AP2, DDT, ERBIN, GAPDH, NREP, PSME1, ASH1L, NBPF19, VPS28, MYDGF, HLA-C, TNFSF13B, HMGA1, PAXX, RBCK1, COMT, POLR2K, CAPG, CD2AP, DDX17, TUT4, FKBP1A, SMPD3, APRT, CHCHD2, ERGIC3, TALDO1, CD68, NHP2, ATP5F1D, PSMB10, GUK1, TMSB10, GOLGA8B, ZNF652, BTF3, ARPC1B, SMDT1, LUC7L3, ACAP2, PSME2, HLA-DPB1, NDUFA12, DNAJC3, ATP5PF, FBL, KMT5B, GABARAP, SSR2, ATP5MC2, ISG20, NBPF10, MIF4GD, BST2, FXYD5, COX5A, NONO, AP2S1, SCAND1, TGOLN2, HLA-DQA2, ALDOA, NAPA, PYCARD, PLP2, PCBP1, ST6GALNAC4, NUDT22, CCT4, COX4I1, PDCD5, PRPF8, PHB1, N4BP2L2, ARAP2, TTC3, FTH1, IGFLR1, NDUFB11, TMEM219, CFL1, CPNE3, KLF6, COXFA4, SERP1, DNAJC4, ATP5F1B, AHI1, CNPY3, MRPL41, EDF1, CNOT4, ARF1, SEC13, SPTBN1, EEF1B2, TRAPPC1, S100A11, GTF2I, CHD9, WDR83OS

Column: 13238_2020_762_MOESM2_ESM.xls-Supplementary_Table_11D-Unnamed_1
Caption: Supplementary material 2 (XLS 3266 kb)
Genes (122): LEPROT, USP15, C1QBP, RHOG, EIF3L, IFITM2, UBL3, NOP58, MYL12B, CMPK1, HSP90B1, CCNL1, BLOC1S1, ISOC2, ATP6V1G1, LAPTM5, DDAH2, CD68, HAX1, NRDC, NRBF2, MLEC, ZYX, VCP, COX6A1, SUSD1, COPA, CHID1, BID, SPATS2L, NONO, XBP1, LAMTOR4, DHX36, ANKRD44, GRHPR, HLA-DQA2, PSMA7, SSBP1, NCOR1, AXL, APRT, URI1, MRPL43, BST2, NDUFB2, CD63, HNRNPK, CHCHD2, DAPK1, LSP1, LYN, CCDC88A, MDH2, APC, CANX, IFI16, OLA1, VTI1B, NUDT1, MAP1LC3B, COX5B, FIS1, CD99, LIMD2, ACTR2, C19orf53, SMARCC1, CD44, PPP4R3A, MAP3K8, TRIR, MLX, NBDY, CALCOCO2, PLP2, CASP1, CDK2AP2, FOS, PRELID1, CIRSR, DDIT4, NSA2, GSK3B, BANF1, MRPL41, HIGD2A, GPBP1, ASH1L, GPSM3, ZDHHC12, SNX5, TBC1D9B, MRPL51, NBPF14, ATP6V1B2, SF3B5, TAGLN2, PRPS2, TSPAN13, ZFP36, DDX17, THOC2, TMBIM6, NBPF10, SMARCB1, TUBA1C, RGS18, CLIC1, CLTA, SMIM19, PARK7, S100A11, CYLD, PI4KA, EDF1, PIN1, PCSK7, SERBP1, RIN3, PSME2, UBE2B

Column: 13238_2020_762_MOESM2_ESM.xls-Supplementary_Table_12A-Unnamed_1
Caption: Supplementary material 2 (XLS 3266 kb)
Genes (807): CDKN2A, GZMB, DCK, KDM2A, ERGIC2, BUD31, NBPF14, HLA-DMA, ACTN1, AAK1, TMEM87A, ADD3, NBPF10, EMC4, TMEM181, ANTKMT, SAP30BP, TMEM106C, ADGRE2, HERC2, TBCA, DYNLT1, KLRC1, PSMB8, JUN, PRDM1, VTA1, CEP78, RABGAP1, CTSW, TSPO, TKTL1, DNAJB14, TXNL4A, SNRPN, HSPH1, CMC1, PCM1, GUK1, CYSTM1, LMBRD1, MSC, BRD9, HLA-DQB1, ATRX, SF3B1, UBE2I, RNF126, HLA-DPB1, HLA-DRA, CREBZF, NME2, DDX3Y, MYLIP, PARD6A, SNAP23, NAA60, CD46, HLA-DQB2, SDF4, ANP32E, UFD1, PTPRCAP, CELF1, DIP2A, OVCA2, IKZF1, PLEKHF1, LAIR2, SYTL3, RABGGTA, LARP4, CAPN1, CDC42, ILF3, ARF4, SRSF1, HERC4, OARD1, GNAO1, DNAJB1, PNISR, GTF3A, PLEK, AP3B1, TNFSF8, CX3CR1, INTS6, GIMAP2, SLC20A1, SRSF2, CEP350, INPP4A, SATB1, UBXN4, MYCBP2, SLA2, GPATCH8, GSTM4, FAM199X, CAND1, TTC16, SMCHD1, VIM, KDM5A, CYB5R3, TMEM179B, PPP1CB, SLA, TEX264, UFM1, NEMF, SH2D2A, IFI16, LGALS3, IFITM3, NDUFAB1, JAKMIP1, RASGRP1, NENF, APPBP2, TMEM219, MTPN, SIDT1, HP1BP3, CCL3L1, ABLIM1, KLF6, TTC19, CLPP, GYPC, IDH2, TNRC6B, FOS, CHI3L2, OBI1, SRA1, UTRN, NKG7, IRF1, PHF20L1, SPON2, FOSL2, MT1E, SNX14, CNOT4, DUSP1, MRPL43, H1-4, USP34, BIRC6, CHD3, SIGLEC9, DDX17, TCF12, VDAC2, KIR2DL1, COX4I1, TRMT13, ARPC5, LYAR, PER1, EMD, RIPOR2, SPEN, CXCR4, TGFBR1, PSME2, ABRACL, S100A10, KXD1, ABHD14B, PCSK7, ZRANB2, STAG2, EDEM3, MXRA7, CHD1, CYTIP, XCL1, MFSD8, UQCRC1, SNX18, TAF7, NSD1, AKAP10, CHD9, PDE7A, ANKRD28, CHURC1, TUT4, CLIC1, KTN1, SF3A2, WDR36, GSTM1, SET, GTSF1, HLA-DQA2, G3BP1, NFATC2, CHCHD5, TRIP11, PIGT, DPM3, ASH1L, CMTM6, TPGS1, FXYD5, UHMK1, ATP5F1D, CPNE3, PLAC8, CSNK2B, WIPF1, GLUD1, NUP58, FEZ2, TLE4, FTH1, PPP1R2, PURA, AASDHPPT, TOPBP1, PYHIN1, NDUFS8, B4GALT1, CD3G, COP1, FCGR3A, RNPEPL1, UQCRFS1, PIM3, SNU13, DPYD, PLXNC1, BCL9L, CDK12, TMF1, A1BG, PSMF1, NKTR, REV3L, ITM2C, R3HDM2, EIF3A, VPS37B, NUCKS1, S100A9, PHB2, VPS35, STAT1, NPEPPS, TC2N, NAP1L1, FOXJ3, GATA3, LAX1, RICTOR, MRPL37, ZNRD2, SERPINB6, BIN2, CCL4, PMPCB, ZNF292, ACAP2, LAMP1, RCAN3, TRNT1, CD69, GPI, NBPF19, NDUFB10, CASP4, TMEM35B, MYOM2, INO80E, ATP5PD, RNF149, HLA-DQA1, CD96, YIPF4, TRAF3IP3, SNRPC, ATP2B1, ABT1, N4BP2L2, TTC14, MON2, SRP14, TMEM165, JAK1, RNF187, CD5, CD8A, C1orf162, TIA1, CREB1, PPP2R5E, MRPL10, WBP2, KPNB1, SOCS1, PHIP, SRRM1, SEPTIN7, ROCK1, SHISA5, TRIM56, TMEM106B, PCGF5, TUBA4A, CCNH, VCL, ACTR2, VCP, HLA-G, PCNX4, EWSR1, SLC46A3, FNDC3A, TTC3, ZNF593, TRAPPC1, THUMPD1, HBA1, LGALS9, CHD4, CD40LG, RBMX, RELA, MZT2B, RBCK1, RAC2, SSBP4, CTSA, AKAP9, XRN2, RESF1, DGCR6L, ZNF32, JUNB, TNIK, PSME1, BCL11B, RUNX1, PRKD3, NABP1, FOSB, ARID1B, UFC1, MID1IP1, NTAN1, C11orf98, PRPF38A, AURKAIP1, TUBA1A, VPS36, SYNCRIP, FGFR1OP2, LUC7L3, TNFSF14, CIRSR, SIPA1, YTHDC1, UVRAG, RAP1B, ITGB1, GSTM2, THOC7, NFAT5, C16orf54, FNBP4, RBM25, KMT2A, UBE2J2, SUZ12, SEC61G, ITCH, SNX9, ZNF397, PHF14, PSMB6, CEBPD, CCNL1, SELL, CLU, TAF15, CD74, ANKRD17, TRAPPC6B, MT1F, DDX24, TPI1, NSF, KLRC2, CRY1, UBE2V1, YPEL3, LBH, ACCS, PCMTD1, VPS26A, CCDC71, SAMD9, LGALS1, COX6A1, LDOC1, LPP, PUM2, SCART1, HBB, ZNHIT3, PRMT2, CMTM7, CD79B, OSTF1, DUSP5, ZEB2, HLA-DRB1, FUS, ESCO1, SNAI3, EIF3I, TAX1BP1, MAP3K8, EDF1, FNDC3B, SLCO4C1, EIF1AY, GBP5, CEBPB, GSTP1, ISG15, GZMH, ATP6V0C, ARIH1, CSRP1, MBNL1, SETX, RORC, FAM107B, LAG3, PSMC1, PKM, TGS1, UBE3A, HNRNPU, TMOD3, UBXN7, TERF2IP, ACP5, ZFAND2A, KLRB1, VPS13A, KRAS, COX5A, LNPEP, TBC1D17, SMIM30, PBRM1, PTPN2, INPP5D, UFL1, ITGB1BP1, GLRX, PTRHD1, WSB1, IGBP1, PLAAT2, SLC3A2, TMEM41B, KHDC4, CST7, TSPYL1, SLC38A2, DUSP2, CUL5, PPM1L, ZFP36, CHORDC1, CNST, NUDT14, GZMK, GPR174, UTY, UTS2, PRPF38B, DEMA1, NR3C1, CCL5, SRSF11, PLAAT4, MALSU1, ZFP36L2, EMG1, GATAD1, RBL2, BPTF, SCAF11, PTPN1, BAX, PTBP3, ANKRD49, OXA1L, PLIN2, SIRPG, TNRC6C, STK4, BPGM, MRPL34, MAP2K2, ADRM1, MRPL54, NIPBL, UBE2L6, NSA2, BLVRA, NELFE, TNIP3, GADD45GIP1, NOL7, IL7R, APOBEC3G, ITSN2, UCP2, LRRN3, TCEA1, PDXP, RORA, BAZ1B, SDHB, XCL2, RNF213, DYNLL1, DDIT4, TMED4, CD55, EFR3A, PXN, HBA2, PPP1R15A, CHD6, ARID1A, MAPK1IP1L, SCAND1, GABARAP, HLA-DPA1, ZMAT1, CD101, SELENOK, PNN, PPM1K, IL17RA, KRIT1, ZFC3H1, LARS1, LIME1, ERP29, PDGFRB, OGT, NBEAL1, ZBTB7A, PCBP2, PRDM2, TCEAL3, SLFN5, ATM, GORASP2, CD8B2, G6PD, NCBP2AS2, KIR3DL1, SUB1, BCAS2, NDUFA6, TMEM123, DOCK8, DRC8, LAMTOR1, TYROBP, BZW1, MORC3, NFKBIA, SYNGR2, PLP2, ZNHIT1, GPSM3, ARHGAP30, NABP2, ATP2B4, NPAT, ERGIC3, COPE, ICAM3, EHMT1, CD99, JUND, LBR, LMNA, UPF2, HLA-DRB5, THOC2, ARHGAP15, SYNE2, ZBTB20, PSMC5, TIMM10, ARRB2, ARAP2, ARGLU1, SCAMP1, SFPQ, P4HB, CARNMT1, BBLN, PTPRE, MBNL2, NDUFV2, RBM8A, ZNF302, KIF9, SAP18, ATAD1, HERPUD1, CCL4L2, IDH1, FOXN2, ANKRD36C, SCAF8, CCR7, PAG1, CELF2, OGA, USP9Y, NDUFS5, SUCO, BHLHE40, RBM39, EML4, KIR3DL2, DARS1, CLEC2B, DEFA3, GABARAPL1, RELCH, LPIN2, CD8B, DNAJC15, LTN1, LUC7L2, HIGD2A, MTR, SEC11C, GTF3C6, ERN1, LENG8, RNASEK, RIC1, ACTR3, JMJD1C, CFAP97, DYNLT2, SSR4, SPG7, PLAAT3, UBXN1, PSMB9, RNMT, RGS10, RAP2B, IFNG, RNF7, ZNF296, INPP5K, FLNA, BET1L, PRR14, IL10RA, MRPL21, TRIM52, SLC4A10, WAS, GAPDH, PIN1, RNPC3, PCF11, HNRNPH1, SSBP3, MT1G, PPBP, SLC4A7, DOK2, JAML, ZNF683, LYZ, S100A8, KDM4C, FRYL, SF3B4, BAG6, PPDPF, PECAM1, RCAN2, EMC6, MGA, FCMR, SMIM10L1, PLCB1, EEF1G, PRRC2C, PAK2, BTBD7, SELPLG, COX5B, DDIT3, VIPR2, ZNF493, CHD2, TUBA1C, RBM38, MYO15B, MTFP1, EIF5, MED15, ELOF1, STK10, IFITM2, NAA10, CDK19, CD7, POGZ, PTMS, ODF2L, C19orf53, SYAP1, ZBTB16, SMG1, NRIP1, RAB9A, MAD1L1, CD164, SRGN, TGFBR2, ISG20, CLEC2D, SORBS3, SPARC, SLC1A7, MDH2, RNF113A, PPP3CC, SH3BP5, GON4L, PCBP1, RNF166, KLF2, EIF3G, CD226, KDM5D, OSBPL5, SMIM12, ARID5A, TMC4, ZNF426, SMARCA5, BIN1, VPS4B, FRG1, DHX36, SMDT1, PRDX6, STUB1, CCL3, NPDC1, MDM4, ANKRD44, NR2F6, NDUFB9, CLDND1, WDFY2, XRN1, PARP15, CD6, RSRP1, ISCU, EPC1, NFATC2IP, MAP4K1, CALM3, TIGIT, UTP23, ASTE1, MTSS1, CYTH1, SLC39A10, CD48, TCF25, SLAMF1, KLRC3, RAB29, MTERF1, NDUFA12, REL, TENT5C, MACF1

Column: 13238_2020_762_MOESM2_ESM.xls-Supplementary_Table_12B-Unnamed_1
Caption: Supplementary material 2 (XLS 3266 kb)
Genes (99): S100A10, CAPN2, EMP3, ATP5MC3, ISG20, SUB1, DPP7, TUFM, ACP5, DDIT4, HSPA8, FCRL1, PLAAT4, B2M, ALDOA, ANXA11, ANXA2, TXN, ATP5MG, RAC2, ITGB1, EEF1A1, CLIC1, SLC25A6, SNRPD2, TAF1A, NCF4, PSME2, TMSB4X, SCN3A, CD74, SMDT1, COXFA4, CD99, TRAPPC2L, UBE2I, ARPC2, ZFP36, HLA-F, COPE, EDF1, KHDRBS2, MT1X, TCL1A, KRTCAP2, S100A11, MT2A, NME2, CRIP1, VIM, NFKBIA, MS4A1, NKG7, HLA-DRB1, ACTG1, DDOST, EIF3L, TPT1, RPN1, BBLN, DNAJC15, HERPUD1, FKBP11, CALR, TSC22D3, NDUFA1, LGALS1, EZR, GAPDH, CUTA, HLA-E, CCL5, ACTB, HLA-DQA2, HLA-DRA, GSTK1, SYNGR2, OXA1L, PHB2, LDHA, COX5A, SAP18, CSTB, CALM1, S100A4, PSMB9, TRADD, PEBP1, FLII, UQCRFS1, CHCHD2, IDH2, AHNAK, SRP14, TPI1, EIF5A, TSPO, RAN, S100A6

Column: 13238_2020_762_MOESM2_ESM.xls-Supplementary_Table_13A-Unnamed_1
Caption: Supplementary material 2 (XLS 3266 kb)
Genes (929): DDOST, IFI27L2, ZNF75A, AQP3, PXN, GSDMD, DENND2D, SMIM12, DDX3Y, NIBAN1, SNRPB, HERPUD1, PRDM2, STK4, AURKAIP1, SMG1, DUSP2, EIF4H, ITSN2, ADRM1, MTR, NDUFAB1, ANXA5, TUBA1C, HELB, PPM1K, SECISBP2, RIF1, PIM3, OTUB1, ACTN4, RBCK1, PARK7, PKN2, PRKD3, OVCA2, ZNF141, GATAD1, EIF1AY, NOL7, NUP58, GNG5, ARL6IP5, INO80E, SF3B1, TMEM263, GNLY, PIM1, H1-4, TRIM44, LUC7L3, GPR171, REEP5, BCLAF1, PHF14, RASA2, UHMK1, SETD5, CD74, MRPL43, ADAM8, PRSS23, SIT1, SEC22B, EDEM3, COTL1, FBXW5, TNFRSF18, PPP4R3A, RAPGEF6, RHOG, TXK, SRGN, FYB1, UQCRC1, ITGB7, CNBP, MT1F, FIS1, JPT1, KANSL1, TTN, CERS6, BIRC6, PPP1R2, FLT3LG, TEX264, MYCBP2, CDKN2D, SYNGR2, TLE4, LRPAP1, MRPL41, PLAAT4, GTF3C6, APMAP, EIF3K, FAM107B, HNRNPLL, ARPC5L, NSA2, ATP6V0B, HMGB2, KDELR1, ITGA6, ZC3HAV1, HLA-DRB5, PSIP1, EZR, TMEM106B, RER1, PKM, BAZ1B, PDK1, TXN, CDC40, SESN1, SUPT4H1, PPM1B, ATP6V0C, MYO1F, PPP1R3E, HOPX, TGOLN2, ABHD14B, PRMT2, CDKN2A, IL17RA, RHBDD2, DYNLRB1, CYBC1, C12orf75, CTSC, UPP1, PAG1, MMP28, GUK1, IL10RA, CAPG, RASSF3, IFITM3, ACTN1, MSC, WSB1, NDUFC2, S100A8, LITAF, RILPL2, UBE2V1, CD5, PRPF8, USP9Y, CD79A, SPTBN1, AHNAK, HLA-DQA2, MAN2B1, ARHGEF9, PLCL1, NEMF, METAP1D, VPS28, PTPRK, ZNF683, SFPQ, LRP10, ACTR2, GZMH, AQR, PSME1, SUZ12, TNKS2, CISH, SLC39A10, TMEM123, ELOVL5, SLC25A36, TMEM179B, POGZ, ATP5PD, KRIT1, CYB5R3, TTC14, YBEY, CUL5, AAK1, CAPN2, HAX1, TCF7, NAP1L1, GMFG, CD164, FAM13A, ZNF302, NELL2, OGA, YWHAQ, TTC24, SCML1, ITGB1, ZNF493, NAA16, KDM2A, KDM5A, ROBO1, SLFN5, RASGRP1, CASP1, NIN, PCBP2, GPSM3, VIM, STX16, KLF2, CREB1, ANKRD44, OAZ1, SMDT1, SNRPC, TMEM131L, MGST3, JAKMIP1, ZSCAN18, CEP350, ISG20, SLC7A6, SF3B4, DRC8, KIF9, HNRNPH1, PFN1, ZBP1, UBE2J2, JUNB, BTG1, S100B, HERC1, CCNH, XRN1, APH1A, DBI, NDUFB4, PBXIP1, ABO, PSMB8, LYZ, TBCK, TTC3, HLA-C, SERF2, NOG, CBL, RNF7, CHCHD2, CD248, TRAF3IP3, SERINC5, PPP1CA, TGFBR2, CCL4L2, ENOSF1, FTH1, EPC1, PPP4R3B, CARD16, DDX42, H3-3B, NUCKS1, MYL12B, SNU13, PPP1R18, FRYL, IPCEF1, PHF3, PLAAT3, ARID4B, GSTM1, HNRNPU, KMT2A, SEC11C, PPIB, ITGB2, TMEM165, FAM117B, EIF3G, HIF1A, SH3BGRL3, CMC1, CD99, CUX1, FBXL8, RALGPS2, ICAM3, IGFBP3, CRLF3, ELOB, TIMP1, PPP1R15A, HLA-DPB1, TCIRG1, KXD1, PDE7A, GADD45GIP1, SLC38A2, FXYD5, BBLN, RNF187, ARF5, EPB41, ARF1, ATM, NCF4, TRIP11, SELENOW, ELF1, GMCL1, PRR13, AK5, ZNF644, TMEM219, CAMK4, PLAC8, KHDRBS1, IGBP1, TPI1, BACH2, MAP3K2, PGAM1, NR2F6, CD58, HBA1, SRRM1, APBA2, UBXN4, HSD17B12, TTC19, CR2, AKTIP, NDUFA6, ARPC1B, RBM39, S100A6, DDIT4, SSR4, DNAJB1, MVP, ANXA2, NDUFB10, RABAC1, LEF1, MAP1LC3B, SRP14, RSRP1, PTTG1, OPTN, CCAR1, ATRX, TNFRSF14, HLA-DQB1, TRIM56, CRTAM, SLC60A2, LAIR2, APPBP2, PIN1, PSMB1, NFAT5, SLC3A2, MYD88, CSNK2B, FOS, DEFA3, DGKD, TCF12, NFKBIZ, CMPK1, PSMB10, MYLIP, BCL11B, AFF4, CALR, PCSK5, WDR36, RCAN3, CLIC1, LGALS1, LENG8, MICU3, DSTN, LGALS3, UBE2I, LYAR, ACAP2, SNX17, REV3L, TXNIP, TMEM168, RHOA, GPBP1, KRTCAP2, ISG15, CASP4, PLCB1, SPG7, GLIPR1, SURF4, PHYKPL, DIP2A, HIGD2A, HSPA8, ARPC3, ERGIC2, SULT1B1, ZMYM2, STAG2, JAK1, CD2, SENP6, JUN, STK17A, PTPRC, IDH2, CDK17, ARIH1, RALGAPA1, CENPV, TMIGD2, R3HDM2, OXA1L, RNPC3, PYCARD, CPNE3, TRADD, SRSF11, DNAJC15, NKTR, PUS7L, DNMT3A, ANXA1, ZBTB20, NDUFB9, PDIA3, PLSCR3, RAC2, IFITM1, SENP7, CORO1B, TRNT1, CRIP1, DEMA1, MON2, JAML, GET3, ZNHIT1, PRPF38B, SSR2, COPE, CDC37, UBE3A, NIPBL, OXNAD1, PSMC3, TCF25, TNRC6B, DOCK10, CRIP2, VPS13A, TGS1, ALOX5AP, AKAP9, ANKRD17, ARHGDIA, PRKCA, RBM25, PDLIM1, PAXX, UFL1, CLU, NPDC1, SRSF1, OST4, PSMF1, EMD, MLXIP, SPSB3, NRCAM, TAGLN2, P4HB, MAPRE2, CDK2AP2, MSL3, SIVA1, HBA2, UTY, ATP5F1D, S100A11, SEC61B, SEMA4D, ARID1A, BIN1, PI16, GZMB, TAF15, DHRS7, PTMS, LMNA, MT1E, SELPLG, NUCB2, MYOM2, GLUL, IL32, NBPF26, MRPL34, SET, COX8A, ZNF292, CREBZF, USP15, CD3G, RETREG1, GLIPR2, GSTP1, FUS, CCNL1, NRIP1, ZFP36, FLNA, CELF1, HLA-DPA1, ZNF397, HSP90AA1, SOCS1, CD96, PSMB9, CHD6, DCTN2, TNRC6C, REG4, NHERF1, COMMD4, MYO1G, UPF2, TASOR2, F2R, LY6E, UFD1, KMT2C, HNRNPA2B1, NCBP2AS2, KRAS, CAPN1, BUD31, NDFIP1, EMC4, TALDO1, LNPEP, LMBR1, TRMT13, LBH, N4BP2L2, SUB1, PIAS1, UBE2E2, COX5B, MEF2A, FNBP4, FAS, PSMC1, RNASET2, CDK13, MAP3K8, MYDGF, NFATC2IP, MYL6, SATB1, SLC75A1, CCL5, S100A10, ATP5F1B, GPATCH8, PTPRCAP, CAPN7, CELF2, SIGIRR, CD37, ABT1, CD69, CTSA, MAP4K1, MT2A, YIPF4, SOX4, CLDND1, COXFA4, ANXA4, BRK1, ERP29, WNK1, PNISR, PAK1, SELENOK, SRRM2, RNPEPL1, DCTN3, HLA-G, NFKBIA, NDUFB7, SERPINB9, CLPP, GPI, ZYX, TSPO, FTL, SNX9, PPDPF, BCL9L, XPO1, LCLAT1, NUDT2, PPP2R5E, ARHGDIB, CLEC11A, LAG3, CHD1, LDOC1, SLC38A1, IER2, ARGLU1, TMC8, MRPL10, RC3H1, MAML2, DGCR6L, C19orf53, TBCB, ZNF609, BRAF, MDH2, CSTB, CD63, ZNF426, IL6ST, SHISA5, CNST, ASH1L, SAP18, RAB9A, SHPRH, ARID5B, IKZF1, NUCB1, SPEN, BLVRA, ZNF10, ZRANB2, PLP2, INPP4A, WBP2, GSTK1, UTP23, TRABD2A, RIPOR2, COMTD1, ADD3, MARCKSL1, DNAJB14, GRAMD1A, HLA-DMA, ARHGAP15, CHD7, MT1G, ZBTB11, COX5A, CLEC2D, DPP7, EIF1, ARID1B, G3BP1, XCL1, CCDC107, PDCD5, DUSP1, GBP5, TNIP1, SERPINE2, EML4, DYNLT1, CHD2, KDM5D, ITM2B, ARFGEF1, SDF4, LTN1, ITGB1BP1, DHX36, RNF144A, RAB3GAP1, CXCR4, MRPS34, PRAG1, SH2D2A, HSP90AB1, SRSF2, TAF7, PCBP1, LDHA, NSD1, PCF11, LEPROTL1, HBB, RICTOR, TRA2A, WAS, RNF167, ZMAT1, RBM26, ATP6V1F, PURA, FOXP1, LARS1, DDX17, ADGRE5, BCL2L1, SEPTIN6, IL7R, TC2N, S100A9, NPAT, RBM8A, SCAF11, ZC3H11A, AIF1, SELL, CSRP1, LRRN3, UCP2, NCOA3, CAMK1D, MALT1, EDF1, WDR83OS, CD70, CST7, PSMA7, IFITM2, SRI, KPNB1, C1orf21, ABLIM1, SLC25A45, CHD3, PCMTD1, PHF20L1, ARRB2, UTS2, PTGER2, PAQR8, SLC16A10, HLA-DQA1, THOC2, UBE2L6, EMP3, SCAND1, NINJ2, CCL3L1, ITFG2, NUP43, ADGRG1, RALY, ERCC6L2, RCC1, MT1X, UBXN1, TMEM41B, ETS1, ARL6IP4, GLG1, ZFAND4, PRELID1, DCAF8, DPYD, RNMT, PRDX1, PFKL, EIF4A2, NOC3L, TUT4, CCL3, ALDOA, GZMA, CNOT4, FNTA, STK17B, SF3A2, PUM2, PSMC5, SLC12A6, TNFAIP3, SMARCC1, PIM2, MED15, RESF1, APOBEC3G, NBEAL1, NBPF19, S100A4, HLA-DRB1, STT3B, CCR4, STK26, LMO7, LSP1, SNRK, THUMPD1, PSME2, MDM4, PRRC2C, SOCS3, NME2, PCM1, KCNQ5, FCGR3A, FCRL6, GTF3A, NKG7, HSF1, JMJD1C, CHMP2A, C11orf98, SOD1, NSUN6, SSNA1, NDUFV2, CCL4, ZFC3H1, H2AZ1, FOSB, CEBPD, GATA3, GZMK, ATAD1, PSMB6, SSH2, SHKBP1, STX17, BATF, TNIK, MXRA8, GABARAP, NUAK2, FBLN2, RPAP2, EIF3E, ZFP14, COX6A1, HSPB1, IRF1, SMCHD1, RBL2, PRKACB, TNFRSF4, SYT11, RIC1, AUP1, PDE3B, YTHDC1, RPRD1A, HLA-DRA, UFC1, DICER1, TNFRSF1B, RELA, PNRC1, CXCR3, ARPC2, RUNX1, NOSIP, ICE1, TRAPPC1, ZNF638, BIN2, LIME1, NAA10, PSMD8, TIGIT, LUC7L2, CCR7, RNASEK, GCC2, ARPC5, MRPL54, NSF, SRSF5, URM1, TUFM, GAPDH, MBNL1, ITK, FGFBP2, OGT, CD48, NDUFA12, BSG, SLC16A7, ISCU, ESCO1, CALM1, ATP5MC2, WASHC4, TMEM160, PDIA6, ANXA11, RAN, MPST, HNRNPD, PPP1CB, PRF1, SEPTIN7, BPTF, TENT5C, PRDM1, NREP, HSPH1, TIA1, NT5E, SLC4A10, APRT, DOK2
